Paper: PMC9906673 (part 1 of 4)
Source: Rummagene, which extracts columns of genes from supplementary tables. Genes are given as human symbols even where the study used another organism, and not in the table's order.

Column: main.pdf-7-CXCL10; main.pdf-7-CXCL10_1
Genes (15): DHX58, GBP1, IFI27, IFI44, IFI6, IFIH1, IFIT1, IFIT2, IFIT3, IRF7, ISG15, OAS1, OAS2, RIGI, STAT1

Column: BLOODA_ADV-2022-008445-mmc1.xlsx-ChAd-BNT-Day_0_vs_Day2
Caption: Supplemental File 1
Genes (300): ACSL1, ACVRL1, ADAMTSL4, ADAT3, ADM, AGRN, AIM2, AK4, ANKRD22, ANTKMT, APOL1, APOL4, AQP9, ARPC1B, ASAP2, ASGR1, ATF3, B3GNT8, BATF2, BATF3, BCL2A1, BCL2L14, BEND6, BLVRB, BMAL2, BTBD19, C1QA, C1QB, C1QC, C2, CALHM6, CARD9, CASP5, CCDC107, CCDC85B, CCL2, CCL20, CCL3, CD14, CD274, CD83, CDC42EP2, CDHR5, CFB, CFD, CIMAP1B, CLEC4E, CLEC4G, CLEC6A, CMPK2, COL8A2, COLEC12, COXFA4L3, CR1L, CTF1, CTSL, CXCL10, CXCL11, CXCL2, CXCL3, CXCL9, CYBA, CYSRT1, DHRS9, DOHH, DRAM1, DUSP6, DYSF, ECE2, EGR2, EPSTI1, ESRRA, ETV7, EVA1B, EXOC3L1, FAM20A, FBXL15, FBXO6, FCGR1A, FFAR2, FFAR3, FGL2, FOSB, FPR2, FPR3, FRMD3, FUT7, FZD5, G0S2, GALK1, GBP1, GBP2, GBP4, GBP5, GBP6, GCH1, GK, GNB1L, GPBAR1, GPR84, GPX1, GRN, GSDMD, H2AC6, HAPLN3, HCAR2, HCAR3, HELZ2, HERC5, HSD3B7, HSPA1A, HSPA6, ICAM1, IDO1, IDO2, IFI27, IFI30, IFI35, IFI44, IFI44L, IFI6, IFIT1, IFIT2, IFIT3, IFITM3, IGF2BP3, IGSF6, IL1A, IL1B, IL1RN, IL27, IL31RA, IL4I1, IL6, IRF1, IRF7, ISG15, ISOC2, ITIH1, JOSD2, JPH4, JUNB, KCNJ10, KCNJ2, KCNMA1, KIR2DL3, KLF10, KLF4, KLF6, KLHDC7B, KLK14, KREMEN1, LAMP3, LAP3, LDB2, LGALS3BP, LILRB4, LIME1, LINGO3, LRFN4, LRRC4, LY6E, LYL1, LYPD5, MARCHF10, MARCKS, MID1IP1, MMP17, MNDA, MRPL41, MSR1, MT2A, MUC1, MX1, MX2, MXD3, MYBPC3, MYOF, MZT2A, NCF1, NCKAP5, NDUFS7, NECTIN2, NEXN, NFKBIZ, NGFR, NINJ1, NME3, NMI, NRN1, OAS1, OAS2, OAS3, OASL, OPLAH, OTOF, P2RY12, P2RY6, PABPN1, PARP10, PARP14, PARP9, PDCD1LG2, PEX39, PF4, PHLDA2, PIM3, PLA1A, PLEKHN1, PPDPF, PRR16, PRRG4, PSMB10, PSME2, PSTPIP2, PTAFR, PTPRU, PTRH1, PTX3, RAB39A, RAB43, RABAC1, RASGEF1B, REX1BD, RGL1, RIPK2, RRAD, RSAD2, RUFY4, SAC3D1, SAMD4A, SAMD9L, SAPCD2, SBNO2, SCARF1, SCUBE2, SDC3, SDSL, SECTM1, SEPTIN4, SERPING1, SH2B2, SIGLEC1, SIGLEC11, SIRPD, SLAMF8, SLC16A3, SLC19A1, SLC1A1, SLC1A3, SLC2A6, SLC31A2, SLC39A4, SLC67A1, SLC6A12, SMCO4, SMPDL3A, SMTNL1, SOCS1, SOD2, SOWAHD, SPI1, SRC, STAT1, STAT2, STX11, SUCNR1, TAP1, TCN2, TEDC1, TGFB1I1, TGM2, TLR7, TMEM150B, TMT1B, TNF, TNFAIP2, TNFAIP6, TNFRSF4, TNFSF10, TNFSF11, TNFSF13B, TNFSF15, TNS1, TRAPPC5, TRPV4, TRPV5, TSPAN4, TSPO, TTYH3, TYMP, UBALD1, UBE2L6, UNC5A, USP18, VAMP5, VASN, WARS1, WNT3, XAF1

Column: BLOODA_ADV-2022-008445-mmc1.xlsx-ChAd-BNT-Day_0_vs_Day7
Caption: Supplemental File 1
Genes (84): ABCB9, ACOXL, ALAS2, ASPM, AURKB, BIRC5, BUB1, BUB1B, CA1, CAV1, CCNA2, CCNB2, CDC20, CDC25A, CDC45, CDC6, CDCA2, CDCA5, CDK1, CENPA, CENPE, CENPF, CEP55, CFAP54, CKAP2L, DEPDC1, DEPDC1B, DIAPH3, DLGAP5, DMC1, DTL, E2F7, E2F8, ESCO2, ESPL1, EXO1, GINS2, GLDC, GPRC5D, GTSE1, HBA1, HBB, HJURP, HMMR, IGF1, IGLL5, JCHAIN, KCNN3, KIF11, KIF14, KIF15, KIF18B, KIF20A, KIF4A, KIFC1, MCM10, MELK, MIXL1, MKI67, MND1, MYBL2, MZB1, PBK, PCLAF, PLK1, PTGES, PYCR1, RAD51, RGS13, RRM2, SDC1, SHCBP1, SKA1, SKA3, SPC25, TICRR, TNFRSF17, TOP2A, TPX2, TRIP13, TROAP, TSHR, TTK, UBE2C

Column: BLOODA_ADV-2022-008445-mmc1.xlsx-ChAd-BNT-Day_2_vs_Day7
Caption: Supplemental File 1
Genes (284): ABCB9, ACOXL, ACSL1, ACVRL1, ADAMDEC1, ADM, AGRN, AIM2, AK4, ALDH1L2, ANKRD22, APOBEC3A, APOL1, APOL4, ASPM, ATF3, ATP1B1, BATF2, BATF3, BCL2A1, BCL2L14, BEND6, BIRC5, BLVRA, BUB1, C1QA, C1QB, C1QC, C2, CA1, CALHM6, CASP5, CAV1, CCL2, CCL20, CCL3, CCNB2, CCR1, CD274, CD40, CD83, CDC20, CDC42EP2, CDCA2, CDKN1A, CDKN1C, CENPF, CEP55, CETP, CFB, CFD, CIMAP1B, CLEC4G, CLEC6A, CMPK2, COXFA4L3, CTSL, CXCL10, CXCL11, CXCL3, CXCL9, DDO, DDX60, DEPDC1, DHRS9, DLGAP5, DRAM1, DUSP6, DYSF, E2F8, EGR2, EIF2AK2, ELAVL4, EPB42, EPSTI1, ETV7, EXOC3L1, F3, FAM20A, FBXO43, FBXO6, FCGR1A, FFAR2, FFAR3, FGL2, FPR2, FRMD3, FZD5, G0S2, GBP1, GBP2, GBP4, GBP5, GBP6, GCH1, GK, GPBAR1, GPR84, GRN, HAPLN3, HCAR2, HCAR3, HELZ2, HERC5, HES4, HESX1, HIC1, HLA-DPA1, HSPA6, HTRA4, ICAM1, IDO1, IDO2, IFI27, IFI30, IFI35, IFI44, IFI44L, IFI6, IFIT1, IFIT2, IFIT3, IFITM3, IGF2BP3, IGLL5, IGSF6, IL15, IL1A, IL1B, IL1RN, IL27, IL31RA, IL4I1, IL6, IRF1, IRF7, ISG15, JUNB, JUP, KCNJ10, KCNJ2, KCNMA1, KIF14, KIF20A, KIF4A, KLF10, KLF4, KLF6, KLHDC7B, KLHL14, KREMEN1, LAMP3, LAP3, LGALS3BP, LILRA3, LILRB2, LILRB4, LRRC4, LY6E, LYL1, LYPD5, MARCKS, MELK, MIXL1, MKI67, MS4A4A, MSR1, MT2A, MUC1, MX1, MX2, MYO7B, MYOF, MZB1, NCF1, NDUFS7, NECTIN2, NEXN, NGFR, NINJ1, NLRP3, NMI, NRN1, NT5DC2, OAS1, OAS2, OAS3, OASL, OPLAH, OTOF, P2RY12, P2RY6, PARP14, PARP9, PBK, PCLAF, PDCD1LG2, PFKFB3, PHKA1, PLEK, PLEKHN1, PLSCR1, POGLUT2, PRLR, PRR16, PRRG4, PSME2, PSTPIP2, PTAFR, PTPRU, PTX3, RAB39A, RAB43, RASGEF1B, REX1BD, RGL1, RGS13, RHOF, RIPK2, RNF19B, RRAD, RRM2, RSAD2, RUFY4, RUMY3, SAMD4A, SAMD9L, SCARF1, SCUBE2, SDC3, SDSL, SECTM1, SEPTIN3, SEPTIN4, SERPINA1, SERPING1, SH2B2, SHISA4, SIGLEC1, SIGLEC11, SIRPD, SLAMF8, SLC16A14, SLC2A6, SLC31A2, SLC6A12, SMCO4, SMTNL1, SOCS1, SOD2, SOWAHD, SPATS2L, SPI1, SRC, STAT1, STX11, SUCNR1, TAP1, TCF7L2, TCN2, TGM2, TICRR, TLR7, TMEM160, TNF, TNFAIP2, TNFAIP6, TNFRSF17, TNFSF10, TNFSF13B, TNNI2, TNS1, TOP2A, TRAPPC5, TRPV4, TSHR, TSPO, TYMP, UBE2C, UBE2L6, USP18, VAMP5, WARS1, XAF1

Column: BLOODA_ADV-2022-008445-mmc1.xlsx-ChAd-ChAd-Day_0_vs_Day2
Caption: Supplemental File 1
Genes (133): ABHD17A, ABTB1, ADAM8, AGRN, ALOX15, AMDHD2, ARID5A, ASGR1, ATG2A, ATP6V0C, AVPI1, BBLN, C17orf107, C1QC, CAPN15, CASS4, CD7, CEP131, CFD, CHLSN, CHRM4, CHTF18, CIMAP1B, CSNK1G2, CYBA, CYP1B1, DPP7, DUSP1, DVL1, E4F1, ELL, EPN1, ERMN, FBXL15, FKBP8, FOS, FUOM, GADD45B, GAS2L1, GCHFR, GPR35, GUK1, GZMM, H1-10, H2BC18, IFI27, IFITM2, IFITM3, IRF7, JAG2, JOSD2, JUNB, KCNK7, KIRREL3, LENG9, LIME1, LIN7B, LMTK3, MAFK, MAP1S, MBD3, MCRIP1, METRNL, MIB2, MPG, MT2A, MXD3, MYH10, MZT2A, NDUFB7, NDUFS7, NHERF2, NLRP6, NME3, NOP53, NOTCH1, NOXA1, NR1H2, NTNG2, OGFR, OSGIN1, OSM, PANX2, PAQR8, PDCD1, PDLIM7, PHLDB3, PIDD1, PIM3, PKD1, POP7, PSMB10, PTK6, PUSL1, RBM38, REEP6, RELB, REX1BD, RFX1, RNF126, RPS19BP1, SAP25, SBNO2, SCAND1, SCARF1, SCN11A, SECTM1, SERPINB2, SF3A2, SIRT6, SIVA1, SLC39A4, SLC45A4, SLC75A1, SPHK1, SPI1, STUB1, TEDC1, TICAM1, TMEM201, TNNI2, TRABD, TYMP, UBALD1, UBTD1, ULK1, WDR90, ZDHHC12, ZFP36, ZFPM1, ZNF524, ZNF628, ZNF787

Column: BLOODA_ADV-2022-008445-mmc1.xlsx-ChAd-ChAd-Day_0_vs_Day7
Caption: Supplemental File 1
Genes (48): ADNP2, APBA2, ARID5A, CARD6, CD248, CD5, CDR2, CHST15, CYP1B1, DCAF7, DLEU7, FCAR, FGL2, FKBP8, FRRS1, HSPB1, IDH1, IGSF6, IRAG1, KCNE3, LIPN, LMTK3, MCRIP1, MORN3, MPG, NDUFAF1, NLRC4, NMNAT1, NOCT, OBSCN, ORAI1, PHLDB3, PLCL1, PRRG4, PRRT3, RAB10, RNF126, RPL36, SCAND1, SCIMP, SERPINB2, SLC27A5, SLC37A2, SNTA1, THAP7, TLR4, TNXB, UGDH

Column: BLOODA_ADV-2022-008445-mmc1.xlsx-ChAd-ChAd-Day_2_vs_Day7
Caption: Supplemental File 1
Genes (112): ADAM8, ADAMTSL4, ADGRE3, ADGRG3, ALDH16A1, ALOX15, ALPK1, ALPL, AMPD2, ARAP3, ATF3, BASP1, BCL2A1, BCL6, BEST1, C5AR1, C5AR2, CASP5, CEACAM3, CEACAM4, CFD, CHST15, CHST7, CNTNAP3, CSF3R, CTSL, CXCL1, CXCL8, CXCR1, CXCR2, DDIT3, DENND3, DGAT2, DHRS9, DOCK5, DOK3, DUSP1, EGR3, FAM110A, FCGR2A, FCGR3B, FFAR2, FOSB, FPR1, FPR2, FRRS1, G0S2, GLUL, H2BC18, HCAR3, HLX, HSPA6, IFITM3, IFRD1, IGSF6, IL1R2, INKA2, IRAG1, ITGAX, KCNJ15, KLF4, KRT23, KY, LPCAT2, LRRC4, MANSC1, MBOAT7, MEFV, MME, MMP25, MROH6, MXD1, MXD3, MYBPC3, NADK, NCF1, NTNG2, OSM, P2RY13, PDLIM7, PHOSPHO1, PI3, PLIN5, PTGS2, RAB43, RARA, RELT, RNF122, S100A11, SAT1, SBNO2, SCARF1, SECTM1, SIGLEC10, SLC11A1, SLC16A3, SLC25A37, SLC27A5, SLC35G1, SLC45A4, SMCO4, TCF7L2, TEDC1, TLE3, TMEM177, TNFRSF10C, TREM1, TRIB1, TSEN34, TYMP, ZFP36, ZNF703

Column: BLOODA_ADV-2022-008445-mmc1.xlsx-103-Day_0_vs_Day2
Caption: Supplemental File 1
Genes (10): CUL1, CXCL10, GBP1, IFI27, IFIT3, OTOF, RGL1, SAMD4A, SAMD9, SERPING1

Column: BLOODA_ADV-2022-008445-mmc1.xlsx-103-Day_2_vs_Day7
Caption: Supplemental File 1
Genes (80): ANKRD22, APOBEC3A, APOL3, APOL4, ATF3, BATF2, BIRC5, C1orf162, C2, CARD6, CCL2, CDC6, CDCA5, CENPF, CFB, CHEK1, CIMAP1B, CRK, CTSL, CUL1, CXCL10, DSE, DTX3L, DUSP6, FBXO6, FCGR1A, FFAR2, FGL2, FPR2, GBP1, GBP2, GBP4, HLA-DMB, HSPA6, IFI30, IFI35, IFIT2, IFIT3, IFNGR2, IGF2BP3, IGSF6, KCNMB1, KLHDC7B, LAP3, MARCKS, MEFV, MX2, NAB2, NPC2, OTOF, P2RY13, PARP14, PARP9, PLEKHO1, PSME2, PSTPIP2, RGL1, RUFY4, SAMD4A, SERPING1, SIGLEC1, SLC31A2, SLC43A3, SLC6A12, SMCO4, SRC, STAT1, STAT2, TAP1, TGM2, TLR1, TNFSF10, TPCN2, TYMP, UBE2L6, VAMP5, VDR, VPS37C, WARS1, XAF1

Column: BLOODA_ADV-2022-008445-mmc1.xlsx-104-Day_0_vs_Day2
Caption: Supplemental File 1
Genes (109): AEN, AHSP, AKAP12, ALAS2, ANXA3, APOBEC3A, ATF3, BBOF1, BCL2L1, BCORL1, BPGM, BST2, BTNL8, C3orf18, CAMP, CCL3, CD24, CEACAM1, CEACAM6, CFAP20, CFAP210, CHI3L1, CLC, CPA3, CRISP3, CRK, CXCL10, CXCL11, CXCR1, CXCR2, DDX60, DMTN, DUSP1, DYNLL1, EPB42, ERICH3, FAM114A1, FCGR3B, FOS, FOSB, GATA2, GCSAML, GMPR, H2AC6, HBA1, HBA2, HBB, HBD, HCAR2, HDC, HEMGN, HERC6, HIVEP1, HRH4, IFI27, IFI35, IFIT1B, IL1B, ISG20, JUN, KLF4, KLF6, KLHDC7B, KMT2C, KRT23, LCN2, LGALS3BP, LTF, MGAT3, MME, MS4A2, MS4A3, MYL4, OAS2, OTOF, PGLYRP1, PLAC8, PLEK2, PLEKHG2, PLK2, PPP1R15A, PPP1R2B, RGCC, RGL1, RGS2, RIDA, RUFY4, RUNDC3A, SAMD4A, SAMD9L, SBSPON, SDF2L1, SELENBP1, SERPINI1, SGK1, SIGLEC1, SLC10A1, SLC38A5, SLC4A1, SNCA, SPATS2L, ST6GAL1, STRADB, TCN1, TIMELESS, TRPM6, USP18, ZBP1, ZSWIM4

Column: BLOODA_ADV-2022-008445-mmc1.xlsx-104-Day_0_vs_Day7
Caption: Supplemental File 1
Genes (210): ADGRG3, AEN, AGFG2, AHSP, AKAP12, ALAS2, ALKBH1, ALPL, ANXA3, APOBEC3D, ARL4A, ARL6, ATAD2B, ATF3, AZIN2, BACH1, BBOF1, BCL2L1, BCL2L11, BCOR, BCORL1, BDH1, BEX3, BMX, BPGM, BTNL8, C21orf58, C3orf18, CA4, CACNA1C, CACNA1E, CAMP, CARD6, CCL3, CCNJL, CCR3, CD24, CD27, CD300LB, CD320, CEACAM6, CEP170, CFAP20, CHI3L1, CHST15, CLC, CMTM2, CPA3, CRISP3, CRK, CTNND1, CWC22, CXCR1, CXCR2, CYP4F3, DAPK2, DDI2, DMTN, DNAH10, DNASE1, DSE, DTX1, DUSP6, DYNLL1, E2F2, EPB42, EXD3, FAM20A, FCGR3B, FDXR, FILIP1L, FOS, FOSB, GATA2, GCSAML, GDPD1, GTF2E1, H2AC6, HBA1, HBA2, HBB, HBD, HCCS, HDC, HEMGN, HIVEP1, HMGCR, HMGCS1, HRH4, IFNAR2, IFNGR2, IL1B, IL1R2, INIP, INSIG1, IP6K1, IRAK1BP1, ITGB8, JUN, KAZN, KLF4, KLHL17, KLHL8, KMT2C, KRT23, KYAT1, LCN2, LDAH, LGALSL, LHX4, LONRF1, LPCAT4, LRFN3, LRRC20, LTB, LTF, MANSC1, MC1R, MED1, MFHAS1, MGAT3, MICAL2, MME, MMP9, MS4A2, MS4A3, MYL4, NAT1, NCOR1, NDFIP2, OBI1, OSBP2, PAQR8, PDK4, PGLYRP1, PIK3CG, PIP5K1A, PLA2G12A, PLEKHG2, PLK2, POU2F2, PPP1R3F, PRR14L, PRSS53, PTCRA, PYROXD2, RGCC, RNASEL, RNF122, ROPN1L, RUSC2, RYBP, SBSPON, SCRN1, SDF2L1, SELENBP1, SEMA4F, SERPINI1, SFXN2, SGK1, SGPP2, SIRPG, SKIL, SLC10A1, SLC14A1, SLC16A6, SLC25A39, SLC25A42, SLC27A4, SLC38A5, SLC4A1, SLC6A8, SLPI, SNCA, SNX9, ST6GAL1, STK38L, STRADB, SWAP70, TAL1, TANK, TASL, TBL2, TCN1, TGIF2, TGM3, THEMIS, TLR4, TLR8, TMC5, TMC6, TMCC2, TMEM182, TMEM184C, TMEM272, TMOD1, TNFRSF8, TRMT6, TRPM6, TTI2, UGT2B11, YIPF4, ZCCHC9, ZEB2, ZFAND5, ZNF546, ZNF813, ZNF93, ZSCAN32, ZSWIM4

Column: BLOODA_ADV-2022-008445-mmc1.xlsx-104-Day_2_vs_Day7
Caption: Supplemental File 1
Genes (5): HERC6, OTOF, PLAC8, PNPT1, RGL1

Column: BLOODA_ADV-2022-008445-mmc1.xlsx-106-Day_0_vs_Day2
Caption: Supplemental File 1
Genes (94): APOBEC3A, APOL6, BLVRA, BRD3OS, BRD8, BST2, BTG3, C3orf38, CBX6, CCNJ, CD27, CD2AP, CD300E, CD38, CDK17, CFB, CHD1, CMTR1, COQ10B, CXCL10, CYB5D2, DDX60L, EIF2AK2, EPB41L5, ERMN, FAHD2B, FCMR, GCH1, GMPR, GPR68, HDIP1, HERC6, IFI35, IFI6, IFITM1, ISG20, KIAA1958, KLHL15, LAMP3, MAPK6, MARCKS, MOV10, MX2, NEXN, NPR2, NRIP1, NT5C3A, OAS2, PARP11, PARP12, PARP14, PATL1, PDGFB, PGAP1, PI4K2B, PIGA, PLAC8, PLAGL2, PNPT1, RGL1, RLIM, RNF138, RTCB, RUFY4, SALL2, SAMD4A, SAMD9, SEPTIN4, SHFL, SLC25A25, SLC26A11, SPATS2L, SRGAP2, SRGAP2B, STAC3, STARD4, TAMALIN, TENT5A, TMEM123, TMEM8B, TNFRSF12A, TOR1B, TRIM22, TTLL1, TWF1, USP18, WDFY1, XRN1, ZBP1, ZBTB43, ZCCHC2, ZNF48, ZNFX1, ZNG1B

Column: BLOODA_ADV-2022-008445-mmc1.xlsx-106-Day_0_vs_Day7
Caption: Supplemental File 1
Genes (11): ASPM, CDC6, CENPF, CHEK1, EXO1, MCM4, NCAPG, NUF2, POLQ, STIL, ZWINT

Column: BLOODA_ADV-2022-008445-mmc1.xlsx-106-Day_2_vs_Day7
Caption: Supplemental File 1
Genes (220): ACSL6, APOBEC3A, APOL6, ASPM, ATF5, ATOX1, AURKA, BACH1, BLVRA, BRCA1, BST2, BUB1, BUB1B, C1orf74, C21orf58, CBX6, CCL8, CCNA2, CCNB1, CCNB2, CCNF, CD27, CD300E, CDC42EP2, CDC42EP4, CDC45, CDC6, CDCA2, CDCA5, CDCA8, CDK1, CDKN1A, CDKN1C, CENPE, CENPF, CEP55, CEP70, CFB, CHAF1B, CHEK1, CIT, CKS2, CLSPN, CMTR1, CNP, COQ10B, COXFA4L3, CREG1, CST3, CXCL10, CXCL11, DDX60L, DEPDC1B, DHX58, DLGAP5, DRAP1, DTL, DUSP5, DUSP6, EHD4, EIF2AK2, EMP3, ERICH3, ESCO2, ESPL1, EXO1, FAHD2B, FBXO6, FCMR, FFAR2, FOXM1, GCH1, GINS1, GINS2, GMPR, GPATCH11, GPM6B, GTSE1, HELZ2, HERC6, HJURP, HLA-A, HMMR, IFI30, IFI35, IFI6, IFIH1, IFIT2, IFIT3, IFITM1, IL1RN, IRF7, ISG20, KIAA1958, KIF11, KIF14, KIF15, KIF18B, KIF20A, KIF23, KIF2C, KIFC1, KLHL15, LAMP3, LGALS3BP, LGALS9, LIMA1, LY6E, MAPK6, MARCKS, MCM2, MCM4, MED26, MKI67, MND1, MOV10, MS4A4A, MX2, MXD1, MYD88, NAPA, NCAPH, NEXN, NLRP3, NPR2, NRIP1, NT5C3A, NUF2, NUSAP1, OAS1, OAS2, OASL, ORC1, OTOF, P2RX4, P2RY13, PARP11, PARP12, PARP14, PARPBP, PGAP1, PIWIL4, PLAC8, PLAGL2, PLD3, PLK1, PLS3, PLSCR4, PML, PNO1, PNPT1, POLE2, POLQ, PPM1K, PSAP, PTPA, RAD51, RGL1, RIN2, RNF138, RRAS, RRM2, RTCB, RUFY4, S1PR2, SALL2, SAMD4A, SDF2L1, SEMA4G, SEPTIN4, SGO2, SHFL, SLC25A25, SLC3A2, SMC2, SMIM3, SPATS2L, SRGAP1, SRGAP2, SRGAP2B, ST8SIA1, STAC3, STARD4, STAT2, STIL, STMN1, TAMALIN, TCN2, TDRD7, TENT5A, TET1, TKTL2, TMEM123, TMEM8B, TNFAIP6, TNFSF13B, TOP2A, TOR1B, TPX2, TREX1, TRIM22, TRIM5, TROAP, TYMS, TYROBP, UBALD2, UBE2C, UBE2T, UNC93B1, USP18, VAMP5, WDFY1, WDHD1, WDR76, ZBP1, ZCCHC2, ZNF382, ZNFX1, ZNG1B, ZWINT

Column: BLOODA_ADV-2022-008445-mmc1.xlsx-201-Day_0_vs_Day2
Caption: Supplemental File 1
Genes (656): ABCA6, ABCA9, ABCB4, ACADM, ACER2, ACKR3, ACP2, ACSL6, ACTB, ACTR3, ACVR1B, ADAMTS10, ADAMTS6, ADCY3, ADCY9, ADGRV1, ADHFE1, ADPRH, ADTRP, AEBP1, AGBL3, AIM2, AKAP12, ALDH5A1, ALDH6A1, ANKRD22, ANKRD23, ANXA3, AP1S1, AP1S3, APBA1, APBB2, APOBEC3A, APOBEC3C, APOL1, APOL3, APOL4, APOL6, APOO, ARHGAP44, ARMCX2, ARPC4, ATF3, ATF5, ATOX1, ATP1B1, ATP1B3, ATP5MK, ATP6V0E1, ATP6V1D, AZIN2, BACE2, BACH1, BATF2, BATF3, BCAS4, BEND4, BICDL1, BIVM, BLK, BLNK, BLVRA, BMX, BRCA2, BST2, BTLA, BTNL9, C1GALT1C1, C1QA, C1QB, C1QC, C1orf162, C2, C5orf15, CACNA1E, CACNB1, CALHM5, CALHM6, CALR, CAMK2D, CAMP, CAPZA2, CASP7, CAV1, CCDC136, CCDC141, CCDC191, CCL2, CCL3, CCNA1, CCND1, CCR1, CCRL2, CD177, CD19, CD1C, CD200, CD22, CD24, CD274, CD2AP, CD38, CD40, CD53, CD63, CD79A, CD79B, CD82, CD96, CDC45, CDC6, CDHR1, CDK14, CEACAM1, CEACAM19, CEACAM6, CEACAM8, CELSR1, CELSR2, CENPN, CENPV, CFAP210, CFB, CHCHD1, CHEK1, CHI3L1, CHIT1, CHMP5, CIBAR1, CIROZ, CIT, CKS1B, CLC, CLCN4, CLDND1, CLEC17A, CLEC5A, CLIC1, CLNK, CMPK2, CNDP2, CNIH4, CNP, CNR1, CNR2, COA3, COA6, COBLL1, COL17A1, COL19A1, COL24A1, COL4A3, COL4A4, COMMD10, COQ8A, COX8A, COXFA4L3, CPA3, CPAMD8, CPNE5, CR2, CRISP3, CSF2RB, CTSA, CTSG, CTSL, CTXND1, CUL1, CXCL10, CXCL11, CXCL8, CXCR1, CXCR5, CYB5A, CYCS, DCLK2, DCTPP1, DCUN1D3, DDX60, DEFA4, DENND5B, DEPTOR, DLG2, DNAJC6, DNASE1L3, DOCK3, DOCK6, DRAM1, DSE, DTL, DTX3L, DYNC2H1, E2F5, EHD4, EIF2AK2, ELL3, ENDOU, ENPP2, EPHA10, EPHA4, EPSTI1, ERI1, FAABTP, FABP3, FAM111B, FAM241A, FBLN2, FBXO6, FCER1G, FCER2, FCGR1A, FCGR3B, FCRL1, FCRL2, FCRL5, FCRLA, FFAR2, FGF2, FGL2, FLT1, FOSB, FOXN2, FPR1, FPR2, FRAT1, FRMD3, FRMD4A, FTL, FXYD7, FZD5, GALM, GAS2L3, GBA1, GBP1, GBP2, GBP4, GBP5, GCH1, GCNT1, GCSAML, GEN1, GIMAP6, GINS2, GIPR, GLYATL1, GMPR, GNAI3, GNB4, GNPDA1, GNS, GON7, GPLD1, GPM6A, GPR18, GPR68, GPR84, GPT2, GRIK3, GSTM2, GSTO1, GTF3C6, GTSF1L, H1-2, H2AC6, HAPLN3, HAT1, HAVCR1, HBA1, HBA2, HBB, HBD, HDC, HELZ2, HERC6, HLA-DPA1, HLA-DRA, HMCN1, HMOX1, HRH4, HSBP1, HSPA6, HTR7, HTRA4, ICAM2, IDH1, IDO1, IFI16, IFI27, IFI30, IFI35, IFI44, IFI44L, IFI6, IFIH1, IFIT1, IFIT2, IFIT3, IFITM1, IFNGR2, IFNLR1, IGF2BP3, IGLL5, IGSF3, IGSF6, IL17REL, IL18R1, IL1RN, IL27, IL2RA, IL2RB, IL4I1, IMPA1, INPP5F, IRF1, ISG15, ISG20, ISOC2, ITGA7, JADE3, JUN, KCNAB1, KCNH8, KCNJ10, KCNJ15, KCTD12, KIAA1958, KIF23, KIT, KLB, KLF4, KLHDC7B, KLHL14, KRTCAP3, L1CAM, LAP3, LCN2, LCP1, LGALS3BP, LHFPL2, LIG4, LILRB1, LIPA, LMTK2, LONRF1, LRRC4, LRRN1, LRRN2, LRTOMT, LTF, LY6E, LYPLA1, LYSET, MACROD2, MAP2, MAP3K7CL, MAPK6, MARCHF3, MARCKS, MASP2, MCM2, METAP1D, MFSD2A, MGAM, MGAM2, MGAT3, MICAL2, MICU1, MKRN2OS, MMP8, MMP9, MOB1A, MPDU1, MRPS18C, MS4A1, MS4A2, MS4A3, MTHFD2, MUC1, MX1, MX2, MYBL2, MYC, MYLK4, MYO1C, MYO5B, MYO5C, MYO7B, MYOF, MZB1, MZF1, N4BP3, NAMPT, NAPA, NCF1, NCOA7, NDUFA12, NDUFAF1, NDUFB3, NEXN, NGFR, NIBAN3, NLRC3, NMI, NR4A2, NRIP1, NRIP3, NRXN2, NT5C3A, OAS1, OAS2, OAS3, OASL, OLFM4, OR13A1, ORM2, ORMDL2, OSBPL10, OSTM1, OTOF, P2RY13, P2RY14, PACSIN1, PAK6, PARM1, PARP14, PARP3, PARP9, PAWR, PAX5, PCDH9, PCLAF, PCMT1, PDCD1LG2, PDE12, PDIA3, PEX5L, PFDN6, PGAP1, PGLYRP1, PHEX, PIGL, PIGR, PIM1, PKIG, PLA2G2D, PLAAT4, PLAC8, PLEKHG1, PLEKHG2, PLEKHG7, PLEKHO1, PLEKHO2, PLK2, PLPP3, PMVK, PNMA2, PNO1, PNOC, PNPO, PNPT1, POMP, POPDC2, POU2AF1, PPFIBP1, PPM1K, PRDM11, PRDX1, PRKCE, PROX2, PRPS2, PRSS53, PRX, PSMA4, PSMA6, PSMB3, PSMB8, PSMB9, PSME1, PSME2, PSTPIP2, PTCH1, PTCH2, PTGER3, PTPA, PTPN13, PYROXD2, RAB1A, RAB20, RAB30, RAB8A, RAD51, RAD51B, RALGPS2, RAPGEF3, RAPGEF5, RASGRF1, RASGRP3, RBFOX2, RBFOX3, REEP3, RGL1, RHEB, RHEX, RIPK2, RMI2, RNLS, ROR1, RP2, RPGRIP1L, RPH3A, RPS27L, RTCB, RUBCNL, RUFY4, RUNX2, SAMD4A, SAMD9, SAMD9L, SCARB2, SCIMP, SCML1, SCML4, SDC3, SDHD, SEC61G, SECTM1, SEPTIN4, SERPINB9, SERPING1, SGPP1, SH3BP4, SIGLEC1, SIM2, SIRPD, SKA1, SLAMF7, SLAMF8, SLC10A1, SLC31A2, SLC35F6, SLC39A11, SLC43A3, SLC4A1, SLC4A3, SLC4A5, SLC6A12, SLC9A7, SLCO4A1, SLCO5A1, SLPI, SMCO4, SMIM14, SMIM15, SNX10, SOWAHD, SP110, SPATA7, SPATS2L, SPEF2, SPIB, SPPL2A, SPTLC2, SPTSSA, SQOR, SSTR3, ST3GAL5, ST6GALNAC3, ST8SIA4, STAC3, STAP1, STARD4, STAT1, STAT2, STMN1, SUCNR1, SV2A, SYNPO, TAP1, TC2N, TCF19, TCF4, TCL1A, TCN1, TCN2, TEAD2, TENM1, TGM2, THEM5, TIAM1, TIFA, TLCD1, TLR1, TLR4, TLR7, TMED7, TMEM123, TMEM208, TMEM86B, TMEM8B, TMT1B, TMX1, TNFRSF11A, TNFRSF12A, TNFRSF13B, TNFRSF13C, TNFRSF17, TNFRSF19, TNFSF10, TNFSF13B, TNK1, TNS1, TOP6BL, TOR1B, TPMT, TRAF4, TRIM2, TRIM21, TRIM22, TROAP, TRPM6, TSPAN31, TSSK3, TTC22, TUBA1B, TULP2, TXLNB, TXNDC17, TYMP, UBE2L6, UGT8, UNC13B, UNC45B, USP18, USP27X, USP6NL, VAMP5, VDR, VOPP1, VPREB3, WARS1, WDFY1, WNT10B, WNT16, WNT3, XAF1, XIAP, XKR8, XKRX, ZBTB32, ZC3H6, ZDHHC9, ZHX3, ZNF684, ZNF792, ZNF860, ZSWIM4

Column: BLOODA_ADV-2022-008445-mmc1.xlsx-201-Day_0_vs_Day7
Caption: Supplemental File 1
Genes (454): ABCA6, ABCA9, ABCB4, ABCD2, ACOT7, ADAMTS6, ADTRP, AEBP1, AFAP1L2, AGBL2, AGBL3, AGMAT, AGPAT5, AKAP12, ALDH18A1, ALDH5A1, ALDH6A1, AMN1, ANLN, ANXA3, AQP3, ARHGAP44, ARL4A, ARMCX2, ASF1B, ASPM, ATF3, AURKB, AZU1, BACE2, BCAR3, BCAS4, BEND4, BICD1, BIRC5, BLK, BLNK, BMX, BRCA1, BRIP1, BTLA, BTNL9, BUB1, BUB1B, C21orf58, CA8, CAMP, CAPN14, CAV1, CCDC106, CCDC141, CCDC167, CCDC191, CCDC34, CCL3, CCNA2, CCNB1, CCNB2, CCNE1, CCNE2, CCNF, CD177, CD19, CD200, CD22, CD24, CD27, CD79A, CD79B, CDC20, CDC25A, CDC25C, CDC45, CDC6, CDCA2, CDCA3, CDCA5, CDCA7, CDCA7L, CDCA8, CDK1, CDK14, CDKN3, CDT1, CEACAM1, CEACAM6, CEACAM8, CELSR1, CENPE, CENPF, CENPH, CENPI, CENPM, CENPN, CENPU, CEP55, CFAP20, CFAP210, CHAF1B, CHDH, CHEK1, CHI3L1, CHIT1, CIT, CKAP2L, CLC, CLEC17A, CLNK, CLSPN, CNKSR2, CNR1, CNR2, COBLL1, COL17A1, COL19A1, COL4A3, COL4A4, CPA3, CPNE5, CR2, CRACDL, CRISP3, CTSG, CXCL2, CXCL8, CXCR1, CXCR3, CXCR5, CYP4F3, DCLK2, DCTPP1, DEFA4, DENND5B, DEPDC1, DEPDC1B, DHFR, DIAPH3, DLG2, DLGAP5, DMC1, DNAH10, DPP4, DTL, DTX1, DUSP1, DUSP6, DYNC2I2, E2F1, E2F5, E2F7, E2F8, ENDOU, ENPP2, EPHA10, ERG, ESCO2, ESPL1, EXO1, FABP5, FAM111B, FAM3C, FBXO43, FCER2, FCGR3B, FCMR, FCRL1, FCRL2, FCRL5, FCRLA, FGF2, FOS, FOSB, FOXM1, FRMD5, GALM, GATA2, GCSAML, GEN1, GGH, GINS1, GINS2, GINS4, GPLD1, GPM6A, GPT2, GRIK3, GTSE1, GTSF1L, H2AC6, HBA1, HBA2, HBB, HBD, HCAR2, HCAR3, HDC, HECTD2, HELLS, HEMGN, HES1, HJURP, HMMR, HRH4, HSF5, HTRA3, ICOS, IFNLR1, IFT22, IGFBP4, IGLL5, IGSF3, IKZF3, IL17REL, IL1A, IL1B, IL2RA, INPP5F, ITGA2, JADE3, JUN, KCNH8, KHDC1, KIF11, KIF14, KIF15, KIF18B, KIF20A, KIF23, KIF2C, KIF4A, KIFC1, KLF4, KLF6, KLHL14, KLHL32, KMT2C, KNL1, L1CAM, LAMA5, LARGE2, LCN2, LGALSL, LILRA4, LIPE, LMNB2, LRRC34, LRRC66, LRRIQ3, LRRN1, LTB, LTF, MACROD2, MAD2L1, MAP2, MAP6, MAPK11, MARCHF3, MCM10, MCM2, MCM3, MCM4, MELK, MICAL2, MICAL3, MKI67, MME, MMP8, MMP9, MND1, MPO, MS4A1, MS4A2, MS4A3, MTFR2, MYBL2, MYBPC2, MYH15, MYL6B, MYO1C, MYO5B, MYO5C, MZB1, N4BP3, NCAPG, NCAPH, NDC80, NEIL3, NEK2, NIBAN3, NPR2, NR4A2, NUF2, NUSAP1, OCIAD2, OLFM4, OR13A1, ORC1, ORC6, OSBPL10, OXCT1, PAIP2B, PAWR, PAX5, PBK, PCDH9, PCLAF, PCNA, PEG10, PGLYRP1, PHEX, PIGR, PKIG, PKMYT1, PLA2G2D, PLEKHG1, PLEKHG2, PLEKHG7, PLK1, PLK2, PLK4, PLPP3, PMFBP1, PNMA2, PNOC, POC1A, POLE2, POLQ, POU2AF1, PPM1K, PPP1R15A, PRIM1, PRRT4, PRSS16, PRTFDC1, PSAT1, PSMA8, PTGER3, PTPRK, PTTG1, RAB30, RACGAP1, RAD51, RAD51AP1, RAD54L, RALGPS2, RAPGEF3, RAPGEF5, RASGRF1, RASGRP3, RECQL4, RFC4, RGCC, RHEX, RIC3, RNASE3, ROR1, RPA3, RRM1, RRM2, RUBCNL, SACK1D, SCD, SDF2L1, SDK2, SGCB, SGK1, SGPP1, SGPP2, SH3BP5, SIRPG, SIT1, SKA1, SKA3, SLC10A1, SLC13A5, SLC27A2, SLC35F2, SLC4A1, SLC9A7, SLCO5A1, SLPI, SMC2, SOX12, SPAG16, SPC24, SPC25, SPIB, SPTBN2, SSTR3, STAP1, STIL, STMN1, STRBP, SVIP, SYBU, TAL1, TBXA2R, TCF19, TCF3, TCF4, TCL1A, TCN1, TEAD2, TEX14, THEMIS, TICRR, TIFA, TIMELESS, TK1, TLCD1, TLCD4, TMEM14A, TMEM182, TMEM44, TNFRSF13B, TNFRSF13C, TNFRSF17, TNFRSF19, TOP2A, TOP6BL, TOX2, TPX2, TRAF4, TRIM47, TRIP13, TROAP, TRPM6, TSTD1, TTK, TULP2, TXLNB, TYMS, UBE2C, UBE2T, UGT2B11, UGT8, UHRF1, VPREB3, WDHD1, WDR76, WEE1, WNT16, WNT3, XKRX, ZBTB32, ZC3HAV1L, ZCCHC18, ZFP36, ZNF101, ZNF367, ZNF608, ZNF860, ZSWIM4, ZWINT

Column: BLOODA_ADV-2022-008445-mmc1.xlsx-201-Day_2_vs_Day7
Caption: Supplemental File 1
Genes (763): ABCA1, ABCD2, ABI3, ABLIM1, ACOT7, ACOT9, ACP2, ACP6, ACSL1, ACSL3, ACSL4, ACSL6, ACVR1B, ACVRL1, ACYP1, ADA2, ADAM22, ADAMTS5, ADAP2, ADAR, ADGRV1, ADRB2, AGFG2, AGMAT, AIF1, AK1, AKIRIN2, ANKDD1A, ANKRD22, ANKRD23, ANO9, APOBEC3A, APOBEC3H, APOL1, APOL3, APOL4, APOL6, APOLD1, AQP3, AQP9, ARHGAP23, ARHGEF4, ARL11, ARSB, ASPM, ATF3, ATF5, ATOX1, ATP1B1, ATP1B3, ATP6V1B2, ATP6V1D, ATP6V1E1, ATP8B2, AURKB, AZU1, B2M, B3GNT8, BACH1, BATF2, BATF3, BBC3, BCL11B, BCL2A1, BCL6, BICDL1, BIN1, BIRC5, BIVM, BLVRA, BRCA1, BRD3OS, BRIP1, BST2, BUB1, BUB1B, C16orf54, C1GALT1C1, C1QA, C1QB, C1QC, C1orf162, C1orf54, C2, C21orf58, C5orf63, CALHM5, CALHM6, CALR, CAMK2D, CAMK4, CAMKK1, CARD6, CARMIL2, CASP1, CASP10, CASP7, CCDC102A, CCDC136, CCDC34, CCL2, CCNA2, CCNB1, CCNB2, CCNE2, CCNF, CCR1, CCRL2, CD2, CD27, CD274, CD28, CD2AP, CD300A, CD300E, CD300LF, CD34, CD38, CD3D, CD3E, CD3G, CD40, CD40LG, CD53, CD58, CD6, CD63, CD68, CD74, CD83, CD96, CDC20, CDC25B, CDC45, CDC6, CDCA2, CDCA3, CDCA5, CDCA7, CDCA8, CDK1, CDKN3, CEACAM19, CENPE, CENPF, CENPU, CENPV, CEP55, CFB, CFH, CGAS, CHD1, CHMP5, CIMAP1B, CITED2, CKAP2L, CLDND1, CLEC5A, CLIC5, CLSPN, CMKLR1, CMPK2, CNDP2, CNIH4, COL24A1, COL6A3, CORO1C, COXFA4L3, CPAMD8, CR1L, CREG1, CSF2RB, CTSA, CTSB, CTSL, CUL1, CXCL10, CXCL11, CYBB, CYRIA, CYSLTR1, DAPK2, DCUN1D3, DDX21, DDX60, DDX60L, DEPDC1, DEPDC1B, DIAPH2, DLGAP5, DMPK, DMWD, DNAH10, DPP4, DRAM1, DSE, DTX3L, DUSP6, DYNC2I2, DYRK2, E2F7, E2F8, EAF1, EHD4, EIF2AK2, ELMO2, EPB41L3, EPG5, EPHA4, EPSTI1, ESCO2, ESPL1, EXD3, EXO1, EXT1, FABP5, FAHD2B, FAIM, FAM184A, FAM20A, FAM234B, FAM241A, FAM89A, FBP1, FBXL16, FBXO6, FCER1G, FCGR1A, FFAR2, FGD2, FGL2, FICD, FLVCR2, FMNL2, FNIP2, FOXM1, FPR1, FPR2, FRAT1, FRMD3, FRMD5, FTL, FXYD7, FZD5, GAPDHS, GAS2L3, GAS6, GBA1, GBP1, GBP2, GBP4, GBP5, GCH1, GCNT1, GIMAP6, GINS1, GINS2, GKAP1, GLB1L3, GLCCI1, GLUL, GNB3, GNB4, GNPDA1, GNS, GOLGA7B, GPR68, GPR84, GRIN3A, GRINA, GSTO1, GTSE1, HABP4, HAVCR2, HCAR2, HCAR3, HCCS, HCN3, HEG1, HEMK2, HES1, HJURP, HK2, HLA-DMA, HLA-DMB, HLA-DPA1, HLA-DPB1, HLA-DRA, HLF, HMMR, HMOX1, HPS5, HSBP1, HSPA6, HTRA1, ICAM2, ICOS, IDH1, IDO1, IFI27, IFI30, IFI35, IFI44, IFI44L, IFI6, IFIH1, IFIT1, IFIT2, IFIT3, IFITM1, IFNAR1, IFNAR2, IFNGR1, IFNGR2, IGF2BP3, IGIP, IGSF6, IL10, IL15, IL15RA, IL18BP, IL1R1, IL1RN, IL27, IL31RA, IL32, IL4I1, INPP4B, IRF1, IRF7, IRF8, IRF9, ITGA7, ITGB1BP2, ITPR3, JAK2, KBTBD3, KCNAB1, KCNJ10, KCNMB1, KCTD12, KDM1B, KHDC1, KIAA1958, KIF11, KIF15, KIF18B, KIF20A, KIF2C, KIF4A, KIFC1, KLF4, KLF6, KLHDC7B, KRTCAP3, LACC1, LACTB, LAIR1, LAMTOR3, LAP3, LAT, LBH, LCK, LCOR, LCP1, LCP2, LDLR, LFNG, LGALS3BP, LHFPL2, LILRA1, LILRB1, LILRB4, LIMA1, LIME1, LIMK2, LIN9, LIPA, LMBR1, LMTK2, LONRF1, LONRF3, LOXL3, LRATD2, LRFN3, LRRC25, LRRC4, LRRK2, LSR, LTB, LY6E, LY6G5C, LY9, LYN, MAD2L1, MAFB, MAGEE1, MAP3K1, MAPK6, MARCKS, MASP2, MC1R, MCM2, MCM4, MEGF6, MELK, METAP1D, MFGE8, MFHAS1, MFSD1, MFSD2A, MGAM2, MICU1, MID2, MKI67, MKRN2OS, MND1, MOB1A, MPDU1, MPEG1, MPRIP, MREG, MRPS18C, MS4A4A, MSC, MSR1, MTHFD2, MTURN, MUC1, MX1, MX2, MXD1, MXD4, MYADM, MYB, MYD88, MYO7B, MYOF, MZF1, NAB2, NAMPT, NAPA, NCAPG, NCAPH, NCAPH2, NCF1, NCK2, NCOA7, NDC80, NDUFAF1, NECTIN3, NELL2, NEXN, NGFR, NLRC3, NLRP3, NMT2, NPC2, NPR2, NPR3, NRIP1, NRIP3, NT5C3A, NUF2, NUSAP1, OAS1, OAS2, OAS3, OASL, OAZ3, OBI1, OCIAD2, ORC6, ORM2, OTOF, P2RX4, P2RY13, P2RY14, PACSIN1, PANK1, PARM1, PARP12, PARP14, PARP9, PBK, PCLAF, PDCD1LG2, PDE4DIP, PDIA3, PDP2, PER2, PEX5L, PGAP1, PGBD1, PGM2L1, PIK3AP1, PIM1, PLA2G6, PLAAT4, PLAC8, PLCG1, PLEK, PLEKHB2, PLEKHO1, PLEKHO2, PLK1, PM20D2, PML, PNP, PNPO, PNPT1, POGLUT2, POLE2, POLQ, POMP, PPARGC1B, PPFIBP1, PPIF, PROX2, PRRT4, PRSS53, PSAP, PSAT1, PSMA4, PSMA6, PSMB9, PSME2, PSTPIP2, PTAFR, PTPRE, PTPRK, PTX3, PYROXD2, RAB10, RAB1A, RAB20, RAB24, RAB8A, RAB8B, RAD51, RASGEF1B, RBPMS, RECQL4, RFXAP, RGCC, RGL1, RIN2, RIPK2, RIPK3, RLIM, RNF213, RNFT2, RP2, RPGRIP1L, RRM2, RTCB, RTL5, RUFY3, RUFY4, RUNX2, S100A11, SAMD3, SAMD4A, SAMD9, SAMD9L, SAT1, SBSPON, SCARB2, SCIMP, SCML1, SCML4, SCPEP1, SDC3, SECTM1, SEPTIN1, SEPTIN4, SERPINA1, SERPINB9, SERPING1, SERTAD1, SFT2D2, SGCB, SGK1, SH2D3A, SHISA4, SIGLEC1, SIGLEC16, SIM2, SIRPD, SIRPG, SKA1, SLA, SLAIN1, SLAMF1, SLAMF6, SLAMF7, SLAMF8, SLC12A8, SLC16A6, SLC25A4, SLC25A42, SLC27A2, SLC2A6, SLC31A1, SLC31A2, SLC35F6, SLC39A1, SLC39A11, SLC3A2, SLC43A3, SLC6A12, SLC8A1, SLC9A9, SMAD9, SMCO4, SMIM15, SMPDL3A, SNX20, SORT1, SP110, SPAG16, SPATA7, SPC24, SPOCK2, SPPL2A, SPRED2, SQOR, SRC, SRGAP1, ST3GAL5, ST8SIA1, ST8SIA4, STAC3, STARD4, STARD5, STARD8, STAT1, STAT2, STIL, STK33, STMN1, STMN3, SYNJ1, TAF13, TAF1A, TAGAP, TAP1, TAP2, TBC1D10C, TBC1D4, TBL2, TC2N, TCF7, TCF7L2, TCN2, TDRD7, TENM1, TESPA1, TET1, TFAP4, TGM2, THEM4, THEM5, THEMIS, THEMIS2, THNSL1, TK1, TLE3, TLR1, TLR2, TLR4, TLR7, TLR8, TMEM204, TMEM208, TMEM231, TMEM33, TMEM86B, TMEM8B, TNFAIP6, TNFRSF12A, TNFRSF25, TNFSF10, TNFSF13B, TNFSF14, TNK1, TNS1, TOP1, TOP2A, TOR1B, TPCN2, TPMT, TPX2, TRAFD1, TRAIP, TRIB1, TRIB2, TRIM16, TRIM2, TRIM21, TRIM22, TRIP13, TRMT6, TROAP, TRPV4, TSPAN18, TTC22, TYMP, TYMS, UBAP1, UBASH3A, UBE2C, UBE2L6, UHRF1, UNC45B, USP18, USP27X, USP6NL, VAMP1, VAMP5, VDR, VPS37C, VSIG1, WARS1, WDFY1, WDR41, WDR54, WDR76, WSB1, XAF1, XKR8, XRN1, ZAP70, ZBP1, ZC3HAV1L, ZEB1, ZEB2, ZFP3, ZMYND19, ZNF10, ZNF205, ZNF248, ZNF267, ZNF33B, ZNF35, ZNF367, ZNF425, ZNF446, ZNF460, ZNF48, ZNF569, ZNF684, ZNF701, ZNF71, ZNF74, ZNF792, ZNF831, ZNF853, ZNFX1, ZNG1B, ZNRF2, ZPR1, ZWINT
